Paper: PMC4287854
Gene lists read by software from the paper's tables and supplementary files (Rummagene). Names were converted to human gene symbols, whatever the organism studied; row order is not kept.

Column: mmc1.doc-1-Factor
Caption: Supplementary tables
Genes (7): FOXM1 POU2F1 LGALS4 GATA1 POU1F1 HSF1 TBP
